Gene lists read by software from the paper's tables and supplementary files (Rummagene). Names were converted to human gene symbols, whatever the organism studied; row order is not kept.

Genes (12): B3GNT2, ST6GALNAC2, CMAS, GAL3ST3, B3GALNT1, CHST12, HS3ST5, LYZ, GLB1, B4GALT2, B3GALT1, GAL3ST1
Column: srep23642.nxml--Gene_Symbol; srep23642-s2.xls-S5-Siginifcantly_mutated_genes-Supplementary_Table_5_-_Candidate_significantly_mutated_glycosylation_pathway_genes_in_colon_cancer
Caption: 36 genes to be significantly mutated in CRCs (P ≤ 0.01, FDR < 0.05) (**Table 1**)  Functional annotation of glycosylation pathway genes found significantly mutated in colon cancerB3GALNT1B3GALT1B3GNT2B4GALT2CHST12CMASGAL3ST1GAL3ST3GLB1HS3ST5LYZST6GALNAC2

Genes (421): GPAA1, B4GALT1, STT3A, EXTL1, UGT1A8, PYGL, GALNT17, GALNT18, RPN2, GCNT7, UGT3A2, SLC35F5, CHSY1, SULF2, G6PC1, LYZL6, POFUT1, CHST1, SLC35F3, CHST6, PIGV, MAN1B1, CHST11, B4GALT2, GMPPB, STS, EDEM2, POFUT4, MANEAL, UGT1A6, LCT, GUSB, GLB1L2, HYAL4, GAA, GYS2, SLC35B4, CHST9, MYORG, GALNT8, UGT1A4, PIGN, ST6GALNAC4, PGM2, PIGU, MAN1A2, GYS1, HS3ST4, MGAT4C, CYB5R3, KLB, SLC35F1, ARSF, ST6GAL2, HYAL2, SLC35A3, ST8SIA4, ALG5, B4GALNT3, GLB1L, EXT2, GALNS, KL, GLT8D1, FUT8, GALNTL6, C1GALT1, FUT6, CHSY3, MANEA, HEXB, B3GLCT, GLA, AMY1A, ABO, GALNT12, UGP2, CHST13, B3GALT1, SLC35A5, UGT2A2, ARSL, GALNT6, CSGALNACT1, PIGK, GALNT5, ST6GALNAC6, GNPNAT1, DOLK, LFNG, CTBS, GALNT10, GALNT1, GALNT2, GALNT11, MGAT3, SLC35B3, GNPTG, GMDS, ST8SIA2, GAL3ST2, POFUT2, FUT1, B4GALNT1, PYGM, B3GALT6, GLT1D1, CHST7, CHST14, TREH, PRKCSH, CHST8, UXS1, HYAL1, SLC35F4, ST6GALNAC1, DPAGT1, PGM1, B3GNT6, MANBA, GAL3ST4, PIGH, NT5M, B3GNT2, CMAS, PIGW, NEU2, UGT1A3, PYGB, SPACA3, QTGAL, PIGP, ST3GAL3, LYZL4, LYZ, FCSK, FUT4, HPSE2, GBA3, HS3ST3A1, POFUT3, AGL, GBE1, HS6ST2, SI, GALNT15, NAGPA, SULT1B1, UGT1A1, B4GALT4, PIGS, ALG8, GALC, HMMR, B3GNT8, A4GNT, PIGF, HEXD, MPI, DDOST, UGT2A3, RFT1, B3GAT3, GALNT3, FUT7, ST3GAL2, MAN2B2, EDEM1, HYAL3, TPST2, MGAT4B, FPGT, ST3GAL5, GALK2, SULT1C2, UGT1A9, GXYLT1, NDST4, MGAT5, SLC35E4, B4GALT6, DPM2, PIGT, HABP4, ARSB, ALG14, UGT2B10, ST8SIA5, UGT1A5, SLC35D1, MAN1C1, ALG10, ST6GALNAC2, GNE, UGT1A10, GBA1, OGA, AGA, HK1, SLC35A4, SULT4A1, GALNT4, COLGALT2, B3GAT1, ARSD, TPST1, QTMAN, POMT1, CHST12, UGT2B17, SLC35A2, ST3GAL6, SULT2B1, LYZL1, CHPF, ST8SIA3, ST8SIA1, FUCA2, UGT1A7, SLC35A1, GFUS, SLC35E2B, HS6ST3, GNPDA1, GCNT3, ST6GALNAC3, SLC35F2, NDST2, GLCE, B3GALNT1, UGT2A1, NANS, MAN2C1, B3GALT5, ALG6, HS3ST6, B4GALT3, PIGB, B3GNT7, XYLT1, HPSE, CERCAM, GAL3ST1, RTF2, SULT1A1, SUMF2, PIGQ, NEU1, CSGALNACT2, ST8SIA6, GBGT1, LYG2, B3GALT4, PGM3, SLC3A1, SUMF1, NAGLU, PIGM, GCNT1, B3GNT4, NAGA, HAS3, MAN1A1, CHST2, HS6ST1, SLC35B1, LYG1, PIGL, GANAB, CHI3L1, ALG1, UGT2B7, GALT, HAS1, PMM1, B3GALT2, GANC, MGAT4A, EDEM3, SLC35H1, UGT8, OVGP1, ALG2, HS3ST1, GNPTAB, RENBP, IDUA, B3GNT9, CD44, GLT6D1, LARGE2, PIGA, PGGHG, POMGNT1, DPM3, PGAP1, MGAT2, B4GALT7, HK2, PIGZ, ALG11, SULT1A2, HK3, STT3B, OST4, SLC35D3, PIGY, A4GALT, PIGG, ALG9, TUSC3, FUT9, B4GALNT4, NAGK, GFPT1, FUT5, GALNT14, GFPT2, COLGALT1, SPAM1, DAD1, UAP1, GALE, LCTL, DPM1, GYG1, ARSG, PIGX, MFNG, ST6GALNAC5, ARSA, SLC35C1, B3GNT3, EXT1, UGGT2, CHST10, HAS2, UGCG, MAN2A1, GALNT9, NEU4, UGGT1, CHI3L2, UGT2B4, SLC35E1, SULT1A3, HS3ST2, HS3ST3B1, MGAT1, HEXA, LARGE1, ST3GAL1, GLB1L3, MOGS, MAN2B1, ALG13, IDS, UGT2B15, GLT8D2, EXTL2, GALNTL5, CHST3, GAL3ST3, ST3GAL4, GYG2, GALNT13, HS2ST1, FUCA1, CHST5, UGT2B11, OGT, CHIA, SLC3A2, XYLT2, SLC35B2, ST6GAL1, CHIT1, GNS, EXTL3, B4GALNT2, SLC35E3, AMDHD2, B3GNT5, C1GALT1C1, CHST4, MAN2A2, CHPF2, ALG3, GALNT16, PIGO, GLB1, FUT2, RFNG, MGAT5B, HS3ST5, B3GALNT2, FUT3, GALNT7, CHST15, UGT2B28, PMM2, POMT2, PIGC, UGT3A1, UST, GCNT2, NEU3, NDST1, GNPDA2, NDST3, GCK, GCNT4, SULT2A1, SGSH, RPN1, GALK1, SLC35D2, B4GALT5, ALG12, B3GAT2, MGAM
Column: srep23642-s2.xls-S2-Glycome_pathway_genes-Supplementary_Table_2_-_Glycosylation_pathway_genes_for_targeted_re-sequencing
Caption: Supplementary Datset

Genes (36): MGAT4A, GALNT12, CHST12, CSGALNACT2, ST6GALNAC2, ALG6, GLB1, GAL3ST1, MAN2C1, B3GALNT1, ST8SIA3, HS6ST3, PRKCSH, MAN2B2, MGAT3, PIGO, LYZ, CMAS, PIGS, HS3ST5, ALG3, ALG13, GAL3ST3, LCT, GPAA1, EDEM1, ST6GAL2, B3GNT2, GXYLT1, CHST8, MGAT2, B3GALT1, NAGA, COLGALT2, GALC, B4GALT2
Column: srep23642-s2.xls-S4-Mutations-Unnamed_2
Caption: Supplementary Datset

Paper: PMC4804330
